Paper: PMC5889718
Source: Rummagene, which extracts columns of genes from supplementary tables. Genes are given as human symbols even where the study used another organism, and not in the table's order.

Column: v1.xml-Table_1-Symbol
Genes (9): CXCL10, HSPA1A, IL1A, IRF3, NFKB1, NFKBIA, REL, TBK1, TLR7
